Paper: PMC11493980
Source: Rummagene, which extracts columns of genes from supplementary tables. Genes are given as human symbols even where the study used another organism, and not in the table's order.

Column: 41419_2024_7157_MOESM2_ESM.xlsx-Sheet1-Homo_sapiens
Genes (219): DIRAS3, ZFYVE1, SUPT20H, ITGA6, APOL1, WDFY3, TBK1, PTK6, VAMP7, ATG4C, MAPK8IP1, TMEM74, EEF2, CDKN2A, RAB33B, BAX, IKBKB, SQSTM1, HDAC6, DNAJB1, MAPK1, GABARAPL2, ATG9B, RAB24, CHMP2B, HSPB8, KLHL24, RUBCN, DNAJB9, RAC1, BNIP1, GRID1, RPTOR, PINK1, CLN3, SIRT1, BCL2L1, CAPNS1, ATF6, TP53INP2, VEGFA, RAB11A, MAP1LC3A, LAMP1, LAMP2, PTEN, CCL2, RACK1, RELA, PIK3R4, GAPDH, CTSL, BIRC5, PRKN, BNIP3, CFLAR, NBR1, HDAC1, ATG4B, TUSC1, EDEM1, ATG7, ATG16L1, BCL2, MTMR14, TP63, EIF2S1, MAPK3, SPNS1, RAF1, RPS6KB1, WIPI2, CXCR4, CALCOCO2, ARSB, USP10, TP73, ERBB2, ULK2, PRKCQ, NKX2-3, CAPN2, GNAI3, MYC, BAG3, UVRAG, IFNG, VMP1, SESN2, SERPINA1, NCKAP1, FOXO1, DLC1, SPHK1, CCR2, MAP1LC3C, FOS, RAB7A, MLST8, EIF2AK3, CTSD, FKBP1A, TSC1, RHEB, CHMP4B, CDKN1B, ATG10, TNFSF10, TSC2, ST13, BNIP3L, NPC1, ITGA3, ERN1, ATG4D, ITGB4, RB1CC1, DAPK2, WDR45, CAMKK2, ATG13, STK11, GABARAPL1, ATG9A, ERO1A, WIPI1, IL24, CX3CL1, HIF1A, SH3GLB1, HSPA5, MTOR, CASP8, NAMPT, PRKCD, PRKAB1, PIK3C3, MBTPS2, BAG1, ATIC, FOXO3, CAPN1, PEX3, MAP2K7, RB1, CDKN1A, HGS, ATG3, NLRC4, PELP1, AMBRA1, HSP90AB1, BIRC6, TP53, SIRT2, PEX14, GAA, ITGB1, MAPK8, CASP3, DRAM1, MAP1LC3B, EIF2AK2, DDIT3, CASP1, NRG2, ULK3, RGS19, PPP1R15A, FKBP1B, EIF4G1, PRKAR1A, NAF1, TM9SF1, EGFR, ATG2A, P4HB, GRID2, PARP1, BECN1, NRG3, WDR45B, KIF5B, ATF4, ULK1, ATG14, GOPC, BID, ATG4A, NFE2L2, CTSB, CASP4, ATG12, GABARAP, FADD, PEA15, FAS, CD46, DAPK1, NRG1, IRGM, VAMP3, ARNT, ITPR1, ATG2B, RAB5A, ATG5, ATG16L2, BAK1, CANX, EIF4EBP1, EEF2K, MAPK9, ARSA, CAPN10, NFKB1, HSPA8, RAB1A, IKBKE
